Paper: PMC9166710 (part 3 of 3)
Gene lists read by software from the paper's tables and supplementary files (Rummagene). Names were converted to human gene symbols, whatever the organism studied; row order is not kept.

Column: 42003_2022_3485_MOESM6_ESM.xlsx-All_Zn_Purified_Protein_Pathway-Unnamed_3
Caption: The identified zincoprotein dataset was assessed by multiple PANTHER analyses**3**  Supplementary Data 3
Genes (1473): RABEPK, ATP5IF1, FN1, CAMK4, OAT, TXNDC8, PHGDH, TIMP1, DNAH2, NDUFB5, ACTN4, ACOX1, TPR, KPNA4, GFOD2, CCDC42, NDUFB3, FLNA, PHYKPL, COX6B2, RMDN2, PDE10A, TBC1D24, YOD1, PACRG, HNRNPAB, OTUB1, FNDC8, OGDH, HSPG2, DDX17, AIFM1, AK8, LETM2, NUP62, FSCN3, KRT73, CNDP2, TCP1, VDAC2, NONO, UROD, DNALI1, AKR1A1, PHOSPHO1, COX6A1, OPLAH, ABHD16A, TGM3, TEKT3, KRT78, CSNK1G2, EIF2S1, CMPK1, CFAP65, REG3G, TXNRD2, RPL3, C1orf185, FTL, WDR77, NDUFS2, PSMD1, CFAP206, TEKT4, DPY30, ACAT2, PSMD9, ALPL, ACTR1A, SPMIP1, SORT1, ELSPBP1, CCDC38, OTC, ANXA11, COX6B1, ACR, PLCZ1, ACSL1, CLPP, CST6, YWHAZ, TOMM34, PDE6D, PSMD12, GPX4, ALDOC, RANBP1, POLDIP2, MNS1, UCHL1, ATP5PF, ATP5ME, ETFDH, MTHFD1, ALDH1A3, DNAH3, ACTL7A, TINAGL1, ATP5MK, SLC4A11, HEXB, NDUFA11, VWA8, CCT8, EIF4G1, DRC5, PABPC4, SUCLG1, DNAI2, CRISP1, EIF4A2, RPN1, USP4, SNRPD3, EXT2, DNPEP, DYNLT2, MINDY3, HSP90AA1, PDPR, MORN3, STYXL1, CCT7, COX4I1, RAN, HNRNPH2, CLEC11A, NADK2, ENO2, KRT23, H3-3A, SAXO1, SLC2A3, CPOX, SOD3, LMNTD2, ARL8B, RPL12, EPS15, GSN, SCO2, RMDN1, PPME1, EFHB, RP2, SPMIP8, SPMIP9, FSCN1, ENKUR, LMNB2, ARRDC5, SPTBN1, ACTA1, CARS2, RNH1, TRAPPC6B, RNASE6, RPL4, ELOC, RPL7, RALA, TUBB4B, MROH1, ABHD16B, HSPA9, MNMIP1, BPHL, XPNPEP1, CAND1, HAGH, CCS, NDUFS8, NAP1L1, CTH, RIBC2, DIABLO, PPIL6, MCFD2, ACRBP, CLYBL, CAT, PHB2, PPP2CB, SMCP, CAPNS1, EGF, RPS4X, FCGBP, ACTBL2, RANBP17, DLD, PRDX3, STKLD1, NUP155, EIF2A, RPS3A, ACADVL, NDUFB6, DNAH5, FKBP4, ACE, SEC23A, LRRC23, CPT2, GLYCTK, SLC25A10, FAM151B, SAXO6, CCT8L2, RNASE9, MPI, CDC37, SNRNP200, PRSS55, LONP1, HIP1R, KPNA3, KGD4, NDUFS3, PRKAR1A, PSMD4, DNAH17, CKAP4, MDH1B, HNRNPA1, DYNC1I2, PLS3, IZUMO1, CABYR, NDUFAF5, MANF, GOT2, DRC3, CPS1, VARS2, ROPN1L, ZMYND12, NDRG2, RNASE10, LMNA, SPTBN2, CFAP184, TIMM50, SYNE2, GPD2, UGP2, SPINK2, ASAH1, MDH2, ACO1, CUTA, HSPBP1, LPP, RPL30, WIPI2, HSD17B10, HAL, SQOR, NMRK1, MT-ATP8, NDUFB8, SLC44A5, PADI1, DYNLT1, EHHADH, GNB2, PSMB1, PSMD14, TANGO2, IL4I1, SCAMP2, RAB18, STX7, SRI, PDZD9, SPAG6, PDCL2, FTHL17, ACTB, IQCN, RABEP1, PLCD4, ALDH16A1, ALDH4A1, SND1, CPE, ARMC3, XPO1, PRKCSH, NUP205, DRC9, CSNK2B, D2HGDH, DCAF7, MSMB, EIF5A, DNAJB13, CCT6A, NUCB1, SYNCRIP, GLG1, DSTN, CAPN1, IDH2, DDAH2, NUDT5, CLSTN1, EVPL, USP7, PPP4C, TSPAN8, SPAG16, A2ML1, HK1, GID8, CFAP157, PM20D2, CTPS1, SOD2, CES1, ODAD3, RRAGB, ATP5F1A, GBA1, DMGDH, CIMAP1A, IQGAP1, NIF3L1, BHMT, PSMA1, SEC22B, PSMA8, ETF1, RAB11B, CFAP144, SCCPDH, NUP93, ACADS, SPR, GOLGA2, BCS1L, RANBP9, RPS5, PABPC1, PDHB, NDRG3, FAM185A, FHL1, PSMC3, STIP1, SDHA, LDHA, ELOB, SPEF2, SPATA6, KRT34, IDH3B, GMDS, CA3, COL18A1, SLFNL1, ACAA2, GRN, HGD, ADGB, CEP128, CAPG, NDUFS7, ACOT13, VTN, KLK10, SPAG17, NDUFA8, SERPINB6, HMGCL, ACADSB, RPS14, CCT6B, UMOD, MUC5AC, PPP2CA, CRYZ, ENO1, GLRX3, DYNC1H1, THNSL1, NUP188, GAPDHS, FUT8, DMXL2, HSPH1, FUCA1, ERP44, ITPA, SEC31A, GPX3, TEX26, FBL, RPS7, GATD3, NDUFA5, PKD2L2, KRT3, UBA1, FABP5, PRDX1, DEFB136, LRP2BP, CRAT, PAICS, PDCD6IP, AQP7, STARD10, RSPH1, MTCH2, RPS8, SPA17, NUDT18, TMF1, GSTM3, SNAP23, UCHL3, HSPA13, CCDC81, TMEM38B, PRPS1, ADAM7, GSTZ1, MYL6, DLEC1, RPL5, ATP5F1C, IVD, TWSG1, DPP7, ANKEF1, ACTR2, SRSF1, DDX19B, COX7C, PSMC5, GGPS1, SDHB, SUOX, ASS1, RHOA, SPAG8, PARK7, SPACA7, NUP98, NME1, HYOU1, TEKTIP1, POF1B, ACRV1, CISD1, PFKM, NDUFA10, TIPRL, HNRNPR, LETM1, CIMIP2A, TKFC, RRBP1, TXN, ACOT4, RGN, RPL24, RAB5C, ITIH4, NDRG1, INPP1, CTNNB1, RGS22, KRT79, ABCB8, KRT12, DNAL1, ISYNA1, TKT, LGALS1, TGM2, YWHAG, ATP1A4, TPP2, AHNAK, SLC25A31, PDCD5, DYNLRB2, PPP2R1A, CPT1B, HEXA, L3HYPDH, PGD, KRT2, TMED4, MACF1, ABCD3, RBBP4, GSTO2, ESD, WFDC2, VAMP3, SIRT5, SERHL2, PCBP1, S100A10, PEBP1, PSMC6, TRIM29, MS4A14, RDX, DAZAP1, XYLB, APOD, LYPLA1, PSMC4, SYNGR4, L2HGDH, CPQ, QDPR, CATIP, PAM, TEX101, STRAP, AK2, UGDH, SAXO4, TCN2, PPL, PNP, C3, UQCRC2, PGAM5, UBE2D3, DHRS7B, SPMIP7, SLC25A35, RPL23, FLNB, UBXN6, ASRGL1, NAPA, ALDH5A1, FAH, TUBAL3, VBP1, MTPN, CCDC183, EIF3H, CYCS, HERC4, RAB4A, KRT31, CTSD, SPACA9, TLN1, CFAP74, DDX39B, MORN2, TRAPPC12, CFAP161, CHD3, KIF9, GNB1, CFL1, PITHD1, FXN, MROH2B, RANBP3, LRRCC1, DGUOK, RRAGA, RPS21, SCN2A, IDE, RAB5A, APOH, CTBS, CPVL, LY6K, LRRC34, HTRA2, CLMN, CHGB, PREP, TUBA1A, GAS6, CFAP70, MCCC2, ALDOA, HNRNPA3, TPI1, NIPSNAP2, HNRNPU, SLC25A6, KRT8, SLC2A5, DPY19L2, GLIPR1L1, EEF1G, PFN1, GARIN3, ODAD1, CUTC, GSTK1, CAPZB, ODF1, ECHS1, GOT1, RALGAPA1, PTPMT1, PSMF1, TUBB6, TSGA10, MYCBPAP, GLB1L, DYNLL2, GCA, HYDIN, IQUB, FNTA, RNPEP, ARHGDIA, LDHC, KRT75, RPLP2, DSC1, PSMC1, MAOA, GCLM, LCN12, LTA4H, EIF4A1, NUP210L, ARMC12, PRSS8, KRT18, PPIA, TMED10, LYPD4, DDX3X, DNAJB4, SH3GLB1, GGCT, STXBP2, ARF4, DLST, DNAH10, KRT15, GALC, PTPA, ME3, KRT4, ODAD4, ALDH1A1, ACLY, EFEMP2, PSMB3, IDH3A, FGG, ATP6V1A, KRT72, RALGAPB, CST7, AK9, H2BC5, DKKL1, DRC4, AK7, RSPH6A, RPS16, CLTA, FTMT, AKR7A2, NDUFV2, NGLY1, PRPS1L1, RSPH14, C4A, NPEPL1, CCDC33, ATP2A2, ATP8B3, OSBP2, DDX5, SPATA18, DDI1, HIBCH, PPP3CA, DHRS4, KRT36, RPL17-C18orf32, ACYP1, ALOX12B, GPX5, RAB2A, CT83, CKAP5, ARPC3, CYB5A, PMFBP1, MVP, PTRH2, HSPA1L, VAT1, DEFB128, ACAD9, OXR1, CSNK2A1, DCTN2, SARDH, HMGCS2, ABHD10, S100A2, CSE1L, CCT4, GLO1, SUCLG2, COASY, ODF2, HSPA4, NME5, RPL23A, ODAD2, LYZL4, SPATA31D1, PSMD7, GAA, CSTB, CABCOCO1, PAFAH1B1, MYH1, NPEPPS, CCDC40, SSNA1, PGK2, PODN, NUMA1, CYLC1, CCDC136, EEF1A1, RBX1, PITRM1, TIMCC, CYC1, CST3, ANGEL2, AASS, ADK, PRDX6, PEPD, SPMIP2, MORN5, LCN6, PTS, NPM1, ACOT9, GDI1, CFAP263, PSMD11, LCP1, RPL28, GGT1, RAB10, EIF3B, UQCRC1, COPS3, UBA6, ETHE1, PCBD2, EFHC1, CFAP58, PEBP4, HINT3, NDUFB11, DNAH7, AMDHD2, ATP6V1F, AGA, CLTC, RPIA, PGK1, PFKFB2, GRK3, TXNDC12, BRD3, OPA1, MTX1, CHCHD3, ANXA1, RSPH9, HTATIP2, CORO1C, TUBA4A, ALDH6A1, TSFM, DNAJA4, ALMS1, AKR1B1, EIF6, ACADL, PITPNA, EIF5, MDH1, RACK1, NDUFA13, DEFB112, CFAP91, RGMB, CHDH, QPCT, GARIN1A, NDUFAB1, HNRNPC, PPA1, PGP, ATP2A3, TGM5, CSAD, MAT1A, CSNK2A2, GARIN2, COPB2, FAM3C, WDR26, METAP1D, SLC25A11, STPG4, KRT14, NME2, SPACA1, HNRNPDL, MAP1B, KRT7, ATP5PD, SUGT1, UQCRQ, PRDX2, MMEL1, AGXT2, CFAP99, NIT1, LZTFL1, APEH, ALDOB, SPATA7, ACTRT3, EFCAB5, SSR4, DNAJC11, PPA2, KHSRP, ARG2, HSP90AB1, KTN1, PPP1CC, CCT2, MIF, CYB5B, AHCY, MYH14, PAOX, ACTA2, ALDH18A1, GLUD1, CFAP20, UBXN11, GCSH, ATP5PO, PSMA7, NUCB2, NDUFA12, STX2, SULT2B1, KPNB1, GLUL, ACTG1, PRUNE1, HUWE1, MIPEP, CIMAP1B, ALDH1L2, PPP1CB, CPNE3, RRAGC, HNRNPK, QRICH2, ATP5PB, CFAP52, SPACA3, PSMB4, BAIAP2, PDIA3, TPM3, PFDN1, SORD, PCCB, PSMA5, ATP5F1B, STOML2, PSMD3, GCLC, HSCB, ERI3, PDP1, CFAP119, RNASE4, CIMIP4, TFAM, FMO5, NDUFS6, HSD17B4, NIT2, UBR4, BTBD16, SRSF2, LACTB, CDSN, SPAG9, BOLA3, CYB5R3, RAB2B, DDHD1, PSMD6, INSL6, PLEC, DSG1, GFPT1, CCIN, CLPB, KLHL10, PYGB, SPACA5, LCMT1, SPMAP2, BBOF1, MAN2B1, RBM14, GLMN, ACSL6, CIMAP2, GALNS, NDUFAF8, TAGLN2, ATP6V1B2, HDHD5, SEC23B, VRK3, ADAM2, ALB, CEP70, BLVRB, IDH3G, CALR, ANXA5, LXN, IQGAP2, SLC25A13, GSK3B, RAB4B, NDUFS1, TMED9, BSPRY, KRT10, COPA, PCMT1, VIM, RCC2, SPESP1, TEKT5, YWHAQ, NDUFA9, EFHC2, CDH1, PSMB6, FDX1, WDR1, GFUS, MYL12A, MPC2, PRSS37, FAF1, MFGE8, TSSK1B, YBX3, NAGA, PGAM2, VAPB, MT-CO2, LDHB, ALAD, ACTR3, TPPP2, G6PD, SUGCT, BSPH1, PLG, LUZP2, GSDMA, RPLP0, TXNRD1, ACTL7B, PYCR3, QSOX1, LRRC74A, CAP1, ZPBP2, FAM3D, FBLN1, RPSA, GSTP1, PRR30, ARG1, PRPS2, CFL2, SERPINB12, DNAH1, NUDT2, AP1B1, PA2G4, RSPH3, NPLOC4, PPP2R2A, NACA, TTC29, HADHA, CIMAP1C, BDH1, TMSB4X, MCCC1, RAB1B, CNTRL, RPS18, GBE1, AUH, ATP6V1C1, MELTF, ATP12A, HSP90B1, NSFL1C, HNRNPA2B1, TRAPPC3, HADHB, PKP1, CFAP210, TRAPPC2, NHERF1, VCL, AKAP4, IMMT, TRAPPC8, CST11, PPEF1, CCDC146, PPIP5K1, DPYSL2, GOLGB1, HINT1, S100A7, KRT84, GSTT4, KRT5, MAST1, IDH1, CRISP2, HSDL2, ROPN1, BAG6, MMUT, DDB1, PSMA4, GAPDH, ACAT1, UFM1, UBA5, PPP1R7, ANXA7, FTH1, PRKAR2A, TEKTL1, ACADM, ACAD10, TEKT1, DPP3, BAG2, ACTL9, SLC25A5, ATP6V1D, IGF2R, TXNRD3, FUNDC2, HSPA5, RAB11A, LRRC51, AGRN, SRSF4, CTSL, MMAB, CAB39, CTSB, ALDH9A1, S100A14, EEF1D, PDHX, NSF, CDRT4, CCT3, MMP2, TGM1, PSME1, SAMD15, GSK3A, PPCDC, PRDX4, PPM1A, KRT71, PYGL, GPC2, ERLEC1, PSMA3, ACSS1, MBD1, TMEM190, LMAN1, RARRES1, CLTB, KRT27, DNAJB6, SPATA19, PSMC2, GNPDA2, NDUFAF7, UBB, PPIP5K2, NPPC, ASPA, CBR3, PTGES3, LRGUK, SLC25A12, PFKL, ARPC1A, PRPSAP1, COL6A3, HSPB1, CFAP126, DRC1, VAPA, DNM2, TNFAIP2, TUBB4A, ALDH2, P4HB, HIP1, OAZ3, MAN2C1, MYO6, CTSF, KLK7, APOO, CUL3, GNPDA1, SERPINE2, SKP1, MACROD1, PPM1B, IQCK, STUB1, RPL22, NDUFB10, THBS1, RAB14, RAB7A, LTF, JUP, PSMD2, PGLYRP1, EEF2, ISCU, PRPF19, PDXDC1, PDIA4, LGMN, PPP6C, LIPE, HNRNPH3, CRP, DRC10, LANCL2, LYZ, TSSK4, RPS27A, NDUFC2, SERPINB8, PGM1, PHB1, SDR9C7, ACTN1, VCP, CSNK1G1, PSAP, TFF3, NDUFA6, RPS12, RPL26L1, SLC25A20, PRM2, CEP135, SUCLA2, ETFB, ZAN, RBM8A, CENPF, DSP, NME3, RANGRF, ACSL3, HPRT1, CSNK1A1, STK11, CCT5, CFAP97D1, GNMT, GPHN, ETFA, ASL, TUBA8, TEKT2, DNAJA3, DCTN1, CFAP69, WDR44, PSME3, TSSK2, SERPINA1, DNAJA1, SPATA20, ATP6V1H, TF, UBC, EIF3I, RPS19, ACTRT2, PSPH, SLC25A1, GARIN4, NUP58, CLIC1, ACOT7, SAMM50, AAAS, TSTD1, NDUFB9, ALDH7A1, GNPAT, COX5A, TBC1D21, S100A8, ANXA2, HSPE1, ATP2B4, SPATC1, NME8, HSPA1B, BIN2, UFD1, NDUFB7, CEP41, HIBADH, ITM2B, GSR, GP2, CAPN11, NFS1, ARF1, GDI2, CTPS2, PDHA1, EEF1B2, USP5, ST13, TSSK6, MAT2B, SFTPA1, KRT1, ACTC1, COX7A2, UPF1, RELCH, HNRNPF, NEDD8, GDA, CFH, ATL3, PARS2, GMPR2, U2AF1, ZPBP, MT-ND5, ACSBG2, RAB8A, ALDH1B1, CRNN, RBMX, LANCL1, NPC2, TRAPPC11, RAD23B, ADH5, GRIPAP1, IGBP1, VPS13A, PTGR2, PRKACA, HNRNPM, SPAG11B, COIL, COX6C, PHPT1, NDUFS5, PRMT5, ALDH1L1, SLC25A19, LYZL6, CYB5R1, DNAH12, CLXN, XPO7, IMPA1, DRC2, CHCHD6, SENP8, TK2, S100A12, RTN4, WDR93, SEC13, SPTAN1, CAPZA2, ARF6, DRC7, VDAC1, NUP35, PROS1, SERPINB5, LRRD1, IZUMO4, CCDC83, PLA2G6, UGT1A6, EFR3A, UBE2D2, NDUFA2, ATP5F1D, DLAT, CETN1, KRT77, LRRC18, GMPS, FH, VDAC3, TOMM40, TPM4, KRT80, LAP3, HNRNPH1, YWHAB, EZR, STRADA, MATR3, PRCP, BLMH, SPMIP10, PPP2R5A, ANXA4, TMEM89, HSPD1, GSPT1, TMEM209, APOA1, SPACA4, NDUFV1, FER, MMP7, MLYCD, HSPB9, KLK8, NTNG1, PFDN2, LYRM4, AKAP13, CPD, NDC1, OXSM, AK1, NUP54, IQCF5, RAE1, AKAP3, NDUFB4, HSPA8, HADH, PPIB, EEA1, VPS26A, NQO2, PGAM1, CENPV, FNTB, HBB, PRSS54, GANAB, SERPINB2, ACTG2, RIBC1, HSPA1A, TPM1, PSMA2, CFAP46, CA2, ENO3, PC, CFAP45, ATP6V1E2, FAM3B, C1QBP, ATP5MF, PKM, SLC25A3, PSMD13, TUBB, CBR4, RPS2, GMPPA, NAMPT, SDF4, CTNNA1, IPO5, ENO4, GGH, CFAP77, FGB, CLU, TST, PLBD2, CS, HDAC11, GOLGA5, KCP, SELENBP1, PLOD3, GPI, RTCB, BRD4, MYH9, CCDC39, S100A9, HDHD3, SARS2, ACO2, MAN2B2, NME7, PRDX5, DUSP21, DNAJC5B, COX5B, RAB1A, HMGCS1, DNAL4, IARS2

Column: 42003_2022_3485_MOESM4_ESM.xlsx-The_List_counts-Unnamed_3
Caption: chelating Zn2+ from both sperm proteins and IMAC column with EDTA before IMAC (Fig. S**1**)  Supplementary Data 1
Genes (1640): RANBP9, KRT7, STKLD1, RIBC1, PRDX2, LPP, NUP93, NDRG3, NTNG1, DLD, GGT1, MYH9, TIMCC, PARS2, LYPD4, MCTS1, COL6A3, SAMM50, MMEL1, ACSL3, MAN2C1, ELSPBP1, ODF2, CIMAP1B, ATP6V1A, ACSL1, KGD4, NDUFA9, TUBA3D, PROS1, COX7C, TINAGL1, SCAMP2, RANBP3, CES1, IQGAP1, SPMIP1, AK7, MBD1, TMEM210, FHL1, UGP2, CCDC146, DNAJB4, DDB1, PDILT, HSPB1, BPHL, AAAS, ASRGL1, CLTC, NPEPL1, CSNK2B, YWHAQ, SFN, VAT1, MAN2B1, PSMC3, CTNNB1, CFAP107, ETFB, HUWE1, CPNE3, BSPH1, ACTL7A, NDUFA11, CCT8L2, ZMYND12, PGAM5, PPP2CA, PITRM1, NUP188, XPO7, DNAJA1, PSMC4, YWHAG, ALDH18A1, MMP2, FLNA, AIFM1, SPA17, DNAH1, ZAN, KRT34, DYNLL1, MTX1, NDUFA5, CBR3, MT-ND5, LONP1, VBP1, H2AJ, CSNK2A2, PAFAH1B1, TRIM29, CFAP184, EDDM3A, PDPR, DNAI2, PGLYRP1, PLBD2, SPTAN1, NADK2, SERHL2, CFAP119, FNTA, TMED4, LRRCC1, STPG4, LDHAL6B, CCDC33, GBA1, HIP1R, CEP128, CIMAP1A, COPB2, PRDX6, TST, ATP8B3, RAB4B, NDUFB10, SSNA1, NSF, MORN5, TEKTIP1, CAPZA2, PSMB1, RPL28, CIMIP6, PSMC1, CPOX, SNRNP200, DEFB112, STOML2, CSNK1G1, NDC1, SRSF1, KRT1, ASAH1, GSR, KCP, SPMIP7, RELCH, KRT78, FTL, IDE, STK11, GLMN, ACTRT3, DYNC1I2, HSPA1A, CFAP65, NUP54, RPL12, GCSH, CNDP2, CTSL, RAB5A, FBLN1, CFAP44, PSMA7, DNAJB6, RPS7, NAXD, RAB1A, MLF1, ATP6V1E2, PPIP5K1, GPD2, TPI1, UPF1, PGP, ATP5F1D, TMEM209, DHRS4, HNRNPH2, PPA2, SSR4, RPL6, CUL3, SUCLG2, LRGUK, TPR, STRAP, PRSS1, TCP1, TEKT2, GDI1, NUDT2, RAE1, CHD3, MUC5AC, SAXO6, DNAH5, ACADVL, PPP1R7, SPAG9, PRSS8, DRC1, CIMAP1C, CA2, DYNLT2, VPS26A, CAB39, PSMC5, ABHD16B, ESD, KRT72, KRT71, KPRP, EXT2, NDUFS5, TBC1D21, DEFB136, DHRS11, PMFBP1, NGLY1, ASPA, HAGH, CFAP20, SLC25A6, DYNLRB2, NDUFB8, RMDN1, EIF4A2, EEF1B2, EIF3H, MYH2, TUFM, MCCC2, PITHD1, SPAG11B, CFAP210, HDHD5, SPMIP5, CSTB, RAB2A, MYH1, CAND1, SPATC1, SPACA3, LTA4H, CATIP, TRAPPC11, MACROH2A1, HADHB, ATP5F1E, ATP5PF, PDP1, PEPD, SUGT1, HNRNPM, SEPTIN10, XPNPEP1, TRAPPC6B, PLCZ1, EIF3C, MACF1, GNB2, KRT36, DRC3, NPLOC4, CTNNA1, RBX1, HDHD3, UROD, STIP1, KRT27, ACADL, DMAC2L, ACYP1, PSMB4, ADAM2, PFKM, FSCB, TMEM202, LETM2, COX6B2, HSPA4L, CLU, PSMC6, FAM151B, XPO1, SPEF2, HSPE1, DLAT, PKDREJ, SPTBN2, FLACC1, HINT3, PGAM1, HNRNPK, RACK1, IMMT, EIF2A, KRT10, TUBB4A, KRT79, MORN2, LCP1, CCDC183, TKFC, HEXD, FAM185A, TSTD1, RNASE10, CST3, AKAP3, NUDT5, LRRC23, LRRC34, COX6A1, CCDC42, CCT4, ATP6V1D, DSTN, GPI, AK9, PFN1, CDRT4, UMOD, SPACA5, PPP2R5A, H2AC17, STXBP2, ALDH1L1, MAT1A, PPME1, ETFDH, MVP, CAPZB, FN1, SAXO1, TRAPPC8, VDAC3, AGRN, RPS18, ACTBL2, HPRT1, EGF, APOH, YOD1, HNRNPR, RAB10, RPLP0, GGH, ACTA1, RBM14, IQGAP2, CPD, ACTA2, MTPN, RAB5B, DCUN1D1, TCN2, SCN2A, ECHS1, SERPINB3, LIPE, VARS2, SPEM3, ACE, MAST1, NDUFA8, IDH1, RTN4, APOA1, SLFNL1, LYZ, OTUB1, TPM4, PRR30, KRT5, S100A12, DNAJC5B, CFAP157, HINT1, TMF1, BHMT, THNSL1, PYGL, TXNRD1, MSMB, ATP5IF1, DPYSL2, PABPC1, PSMD4, PRM2, IVD, GID8, NACA, CLPP, COX5A, WDR26, NDUFV1, ETF1, RMDN2, CPT2, PPEF1, H2AZ2, SKP1, FAM3D, HEXB, HSPA13, ITM2B, PCCB, CEP41, CSNK2A1, AMDHD2, ENKUR, GARIN3, ABCB8, IMPA1, CLXN, HSPB9, ACTRT2, PC, FSCN1, KRT3, CFAP46, HMGCS1, CFAP263, PFKL, UBE2D2, NIPSNAP2, SERPINE2, CTPS1, TSGA10, SLC25A12, CLIC1, ANGEL2, FSIP2, FAM3C, TGM2, S100A9, SPMAP1, RBMX, PCMT1, GFPT1, PSMB6, KTN1, PPM1A, ACOT4, LMAN1, PLEC, STX2, MS4A14, MMUT, ANXA2, GRIPAP1, TSSK2, UCHL3, MELTF, GSK3A, EPS15, SEC23A, C6, MIF, PHOSPHO1, GMPPA, LAP3, LYRM4, DRC2, HTRA2, HTATIP2, VDAC1, RTCB, CFAP96, ERI3, PTGES3, ACTN4, DNAH2, C1orf185, AGA, UQCRC2, PIERCE2, H2BC15, CPQ, CRNN, CCDC40, OGDH, LRRC18, UBXN11, PPL, RPS12, HSPA2, SLC25A31, SPATA31F3, PPP2CB, LRRC74A, MATR3, DCTN2, DEFB128, IDH3B, ACRV1, CBR4, STX7, KRT8, DSG1, ACOT13, MDH1B, TBC1D24, DNAJC11, CHGB, GSDMA, PDHX, CPT1B, MFGE8, SUCLG1, EFHC2, DRC10, RPLP2, FUT8, ATP5PO, OXR1, HIBADH, ADAM7, PRKACA, PRPS1L1, CA3, TPPP2, TSSK1B, TXNDC12, TSPAN8, BRD3, ACOX1, PRPS1, PSMD7, C1QBP, GFOD2, PLG, RAB1B, EEF1D, CCDC63, NAGA, CFH, GAPDHS, PSMD9, ABHD10, DIABLO, BAG2, CABCOCO1, TWSG1, METAP1D, EQTN, SLC25A13, RPL3, TEX55, CISD1, ARF3, DRC5, FLNB, GDI2, EFR3A, PRKAR1A, CKAP5, RRBP1, MAOA, PTCHD3, H3-3B, KPNB1, GANAB, TUBA1A, AK1, CRISP2, DYNLT1, GFUS, QSOX1, LDHA, GLRX3, SND1, ATP5F1A, SYNCRIP, TXN, SEPTIN4, ACSS1, PPIB, NDUFV2, DKKL1, PPM1B, ARPC1A, HSP90AA1, EHHADH, SPACA9, DSC1, FGB, SORD, VWA8, EFHC1, FSCN3, SERPINB2, PKD2L2, ARRDC5, ITPA, SOD2, ERLEC1, SEPTIN3, ALDH5A1, GSPT1, CSNK1G2, CFAP52, PRMT5, HSPBP1, DNAL1, CSAD, MTRES1, GMDS, CTPS2, FAF1, CS, UBB, CLTB, AKAP13, H1-2, CHCHD6, GRN, CST6, GNPDA2, SPAG6, PYCR3, GMPS, APOO, RAB18, ATP5F1B, GSTM2, SEC23B, HSP90AB1, MCFD2, IZUMO4, PRSS37, ATP6V1H, PSME1, DNAH17, LRTM3, NDUFA6, PPA1, ATP12A, DEFB4A, CLMN, RIMOC1, ODF1, PHGDH, NDUFAF5, NDUFAB1, AUH, MNMIP1, TEKT1, ACTL8, HK1, ACADS, CFAP77, MAT2B, RCC2, ANXA1, KLHL10, IQUB, VAMP3, NAMPT, PRPSAP2, PPP4C, CFAP45, CPVL, LRRC51, STARD10, RAB11A, HNRNPA1, ASL, RABEPK, KIF9, NUP205, DNAI3, ARL8B, GAPDH, UQCRFS1, ARG1, CYB5R3, IQCF5, SRSF2, DLST, DNAH3, CFAP99, CFL2, SDR9C7, CALM1, BSPRY, EVPL, PTPA, HSD17B10, GLG1, NME2, RPS27A, CYB5R1, VTN, ACO2, KRT18, SELENBP1, ELOC, CFAP57, ATP6V1B2, PHB2, ACADSB, HPDL, RRAGA, GARIN1A, DMGDH, ALDOB, MYH14, HGD, CCDC83, UBC, CLPB, ACOT9, USP5, MDH1, CDSN, TGM5, CCT7, U2AF1, C6orf163, HSPG2, BAIAP2, DDHD1, DNAL4, STUB1, ARF6, PDZD9, IDH2, COIL, PNP, RPL22, TMSB4X, PRCP, ISCU, PSMA4, ALDOA, ALDH1A3, PDXDC1, HIP1, PSMD11, SERPINB8, NDUFB5, HADH, TUBA4A, RANBP17, CRYZ, KRT4, HSPA9, ATP5PD, FBL, ATP6V1C1, CYLC1, KPNA4, ALOX12B, VARS1, L2HGDH, ACOT7, SRSF4, RPL23A, EEF2, SARDH, NMRK1, MYCBPAP, CEP135, DCAF7, CLTA, RPS16, PDHA1, YBX3, CTSB, GSTM3, PPP2R1A, RRAGC, UFM1, PTRH2, CPS1, NUP62, SPATA20, ALDH7A1, FNDC8, MROH2B, GCA, SLC25A5, CFAP206, LAMA5, RAB11B, SYNE2, CAT, PGAM2, TGM1, HNRNPA2B1, VRK3, GRK3, PTPMT1, ACADM, HNRNPH3, PCBD2, HSPA1L, CENPV, NAP1L1, CFL1, RABEP1, COX7A2, ATP5ME, TFF3, H2AC6, PRDX4, GSTK1, CCDC81, RP2, SPATA18, ARMC3, MT-CO2, ODAD1, LZTFL1, TRAPPC12, FH, MLYCD, CFAP161, SDHA, EEF1A1, ZPBP, HEXA, BBOF1, NUCB2, RAB5C, UQCRC1, EIF5, STRADA, HYDIN, ATP6V1G1, BKGD, CAPN1, PSMA2, SLC44A5, PLBD1, KRT14, SPAG16, USP4, FUNDC2, EIF2S1, RARRES1, TAGLN2, CHCHD3, HSD17B1, PADI1, SEPTIN8, VCL, DYNLL2, GLUD1, COX6C, SPMIP8, WDR93, H2AZ1, GOT1, AKR7A2, COASY, PRDX5, ACAD9, CAPG, SDF4, ENO4, NDUFS7, PGD, P4HB, DHRS7B, TIMM50, CCT8, PGK1, ANXA7, NIT1, IDH3A, RNPEP, LYZL6, IQCN, RPL4, CLSTN1, DNAI7, ALDH1B1, ELOB, LDHB, NME7, REG3G, TMEM89, NDUFB1, SPACA7, GATD3, HDLBP, TUBB4B, MAP1B, SARS2, FKBP4, CFAP141, MYG1, LMNB2, PRPS2, LTF, PSMD6, LRP2BP, PTS, ACAT1, SIRT5, TEKTL1, HYOU1, RAB14, CFAP91, ATP5F1C, NME3, CTSF, PCBP1, SEPTIN7, TGM3, GGPS1, ALDH6A1, SPACA1, CYLC2, COX5B, GP2, TFAM, ADH5, PPP2R2A, FNTB, MDH2, EIF3B, KPNA3, GLO1, GGCT, PRPF19, TTC29, HSPA1B, SPMIP4, FAM3B, ACR, LGALS1, LRRC37B, SCO2, CCDC38, DNM2, MYL12A, CHDH, ALB, C4A, THBS1, UGT1A6, MMP7, AKAP4, AK2, TMEM190, H2AC7, COX6B1, HMGCL, XYLB, RAB8A, AASS, PDCD5, HSPD1, MANF, SEC22B, DNAJA4, FGG, CNIH2, COPA, NDUFB4, ABHD16A, SPMIP10, PSMA8, GLYCTK, MTCH2, HNRNPA3, KRT2, RDX, RPL24, IZUMO1, TUBA8, PODN, RPS4X, PAOX, ENO2, IQCK, ARHGDIA, TMEM38B, SERPINA1, SERPINB5, PDHB, PFDN1, TOMM34, KRT77, NDUFS2, RPIA, GCLC, PYGB, KRT73, RBBP4, ATL3, DYNC1H1, ODAD4, SRI, FAH, GPHN, PPIP5K2, ACSBG2, CMPK1, PPP1CC, CARS2, TUBB6, ALDH2, KRT31, NEDD8, DNAI4, PITPNA, SPR, GBE1, ADPRS, NUCB1, SPAG8, HNRNPF, FMO5, GLB1L, PTGR2, SENP8, NUDT18, AP1B1, CFAP69, APOD, OCIAD1, RALA, GOLGA5, MSRA, OAT, CIMIP4, CFAP144, SPMIP2, ITIH4, OXSM, FAHD2B, RPS19, PRPSAP1, LCN6, ACTL9, GNB1, TRAPPC3, WDR44, CCIN, NDUFA10, LGMN, RPS2, PFDN2, CIMIP1, GCLM, POLDIP2, SH3GLB1, NDUFS8, TXNDC8, H1-6, JUP, ARPC3, CLEC11A, LRRD1, GK2, HADHA, CORO1C, NDUFC2, BLVRB, SULT2B1, UFD1, DNAH7, SLC25A3, CCDC39, LMNA, GOT2, CCT6B, CCDC27, SPATA7, GPX5, MYDGF, SLC25A10, FXN, ANXA11, MORN3, TSSK6, NDUFS3, ATP2A3, RNASE9, ADK, GNPAT, ACTB, TLN1, CTSV, RPLP1, CCS, MYO6, KLK8, CEP70, SDHB, GNMT, ACLY, TIPRL, GNPDA1, PPP1CB, PA2G4, FTMT, CRK, ANKEF1, PGM1, ENO3, LUZP2, FDX1, LCMT1, DUSP21, TEKT4, DNAH8, CCT6A, SERPINB6, ACRBP, NDUFA2, RNH1, BOLA3, FTHL17, ODAD3, NDRG1, H2AC4, SPMAP2, DPY19L2, NPM1, IARS2, DYDC1, TKT, SLC25A1, RPSA, ACTL7B, H3-3A, RAB7A, NONO, SUOX, RPS10, CAPN11, PRSS55, PRDX1, FCGBP, PPP1R16A, CTSD, EFCAB5, IL4I1, GARIN4, ATP2A2, LDHC, IGF2R, G6PD, CRAT, GSTZ1, PSMF1, PHB1, L3HYPDH, MTHFD1, CKAP4, RAD23B, H4C1, KRT80, PSMD12, ATP5MK, UQCRH, RPS5, GSN, EEA1, ST13, S100A7, OSBP2, LYPLA1, SPINK2, ST6GALNAC2, H1-4, ANXA5, SLC2A3, UBR4, GK, MCCC1, TPM3, CFAP70, DAZAP1, TEKT3, NDRG2, MYL6, MT-ATP8, ATP5PB, RPL5, GSTO2, MPC2, PDIA4, ACTG1, ABCD3, SCCPDH, RALGAPB, DEFB119, SLC25A11, PDCD6IP, TIMP1, MACROD1, PPIA, SPACA4, ACTR2, GALC, CYB5B, GSTT4, ENO1, OAZ3, BCS1L, PARK7, PSMD14, CP, NUP98, PSMD13, CIMIP2A, RPL26L1, TSSK4, A2ML1, NDUFAF8, CCT3, DDX3X, CST7, DNAJB13, CSE1L, PHYKPL, DDAH2, GARIN2, RIBC2, PDE10A, HNRNPAB, SCP2, LETM1, PACRG, ISYNA1, TF, IDI1, HSDL2, PSMA1, FAM194C, SEC31A, PABPC4, CST11, NDUFA13, INPP1, EIF4A1, NDUFA12, PDE6D, HNRNPDL, LACTB, PSAP, H3C14, BTBD16, ZPBP2, NPEPPS, NAPA, ACO1, SEC13, CDC37, DNAJA3, KLK7, RGN, ALMS1, UQCRB, VCP, HNRNPH1, DMXL2, CHKB, PSMA5, CIMIP7, KHSRP, TIMP2, RPS8, RAB2B, MMAB, ACTG2, GOLM2, CFAP58, WDR1, VIM, CIMIP2C, NDUFS1, RBM8A, YWHAZ, SUGCT, ACTC1, HSD17B4, ALAD, PKP1, NDUFB7, HMGCS2, ATP2B4, PEBP4, DDI1, GOLGA2, PRUNE1, NQO2, DPP3, DNAH10, RANBP1, ME3, PHPT1, EIF6, CFAP97D1, FER, COPS3, CFAP276, ACTR1A, CPE, ACTRT1, SPTBN1, PRSS54, SPATA31H1, NPC2, S100A2, APEH, UBE2D3, CYCS, IMPDH2, AQP7, EFHB, SORT1, VAPB, TEX101, CBY2, CUTC, PPCDC, CFAP74, FTH1, CLYBL, CFAP90, LMNTD2, ARMC12, SLC4A11, QDPR, ETHE1, PRKAR2A, KLK10, CDH1, LANCL1, RALGAPA1, ALDH1A1, SERPINB12, HERC4, COX4I1, DNALI1, GLUL, RSPH3, GPX3, SMCP, PREP, CNTRL, RNASE4, ODAD2, PSMC2, HNRNPU, WFDC3, PSPH, EZR, AGXT2, PPIL6, POF1B, TPP2, NIT2, CAP1, NUP155, RPS3A, PDCL2, RANGRF, SLC25A20, RSPH9, YWHAE, HIBCH, DPP7, TMED10, H2AC20, CAPZA3, PSMA6, NME5, ALDH16A1, CYC1, MROH1, CYRIB, GLIPR1L1, SLC2A5, TEKT5, NUP58, NME1, PAICS, CAMK4, MAT2A, RHOA, NDUFB3, PGK2, EEF1G, HAL, PEBP1, ALDOC, AFG3L2, BLMH, ASS1, CAPNS1, LANCL2, UBA6, ADAM32, SYNGR4, TOMM40, SAMD15, ROPN1L, CCDC196, ACTR3, ALPL, H2AC12, ANXA4, PSMA3, ATP1A4, KRT12, PRDX3, SPATA19, IGBP1, AHCY, TUBB2A, H1-3, DSP, ERP44, ALDH9A1, WDR77, GAA, RPL17-C18orf32, ATP5MF, IGHMBP2, HNRNPC, PSMD2, CCDC136, AKR1B1, PSMD3, NDUFA7, RPN1, NDUFS6, DLEC1, TK2, UQCRQ, DDX19B, SOD3, HDAC11, TUBB, SRR, CTBS, CCT2, SLC25A35, UBA5, ALDH4A1, PLOD3, DDX5, FABP5, PKM, RRAGB, DRC4, DNAH12, LXN, HBB, ATP5MG, SEPTIN12, DNPEP, NDUFB9, LY6K, WFDC2, CETN1, PLA2G6, PSMB5, EIF5A, SPMIP9, RPL30, CSNK1A1, S100A8, USP7, ARG2, H2AC18, HSPA4, RGS22, GPX4, FAHD2A, NSFL1C, PDIA3, BRD4, GOLGB1, EIF4G1, VPS13A, HSPA8, PRKCSH, SEPHS1, LCN12, CT83, TXNRD3, SPATA6, KRT84, NPPC, PAM, GMPR2, EIF3I, VAPA, PFKFB2, RSPH1, MNS1, RGMB, ARF4, OPLAH, NUP210L, ARF1, HSCB, NFS1, RPS21, PSMB3, CIMAP2, CABYR, S100A16, GSK3B, SPMIP6, UGDH, VDAC2, NDUFB11, S100A14, DDX17, UBXN6, TXNRD2, NDUFB6, IDH3G, SPATA32, PPP6C, D2HGDH, MPI, DGUOK, NIF3L1, RPS14, NDUFAF7, CUTA, H3C6, AK8, QPCT, GSTP1, DPY30, H2AC21, SLC25A19, NME8, CCT5, YWHAB, SAXO4, GAS6, CTH, BAG6, PLS3, ACTN1, ACAT2, CFAP126, TSFM, IPO5, COL18A1, KRT23, TUBAL3, TRAPPC2, STYXL1, ACAA2, RPL23, ACSL6, SUCLA2, SQOR, PM20D2, NUP35, AKR1A1, SEPTIN2, INSL6, SPESP1, GPC2, DRC7, HSPA5, C3, AHNAK, ATP6V1F, PSME3, CRISP1, MIPEP, EPPK1, BIN2, HSP90B1, DDX39B, EFEMP2, TNFAIP2, RSPH6A, CALR, OPA1, TMED9, TPM1, PPP3CA, TUBA3C, NHERF1, OTC, AMY1A, GALNS, RAB4A, KRT75, ALDH1L2, SPATA31D1, MINDY3, CYB5A, PLCD4, NIPSNAP3B, RPL7, C1orf56, COXFA4L3, TEX26, CALM2, MAN2B2, GDA, LYZL4, SNRPD3, KRT15, HSPB2, S100A10, DCTN1, PSMD1, ETFA, QRICH2, CPA5, ACACB, ADGB, UCHL1, CFAP251, TANGO2, SPAG17, NUMA1, CRP, FUCA1, RAN, DRC9, UBA1, MARCHF10, CENPF, BDH1, SNAP23, WIPI2, RNASE6, ACAD10, HSPH1, RSPH14, ROPN1

Column: 42003_2022_3485_MOESM4_ESM.xlsx-ttest_P_0_05-Gene_names
Caption: chelating Zn2+ from both sperm proteins and IMAC column with EDTA before IMAC (Fig. S**1**)  Supplementary Data 1
Genes (97): VAPA, ALDOA, DEFB112, NUP58, CCIN, RGS22, IGBP1, NME2, PDZD9, DNAH12, PSMA3, CCDC39, LRRC37A3, VAPB, STKLD1, IQCN, LDHAL6B, DHRS11, FCGBP, GPHN, ETFA, CCDC136, ARMC12, PLCZ1, LRRC37B, CCDC42, ACADVL, HIP1, NUP54, ABHD10, CIMIP4, TSTD1, HYDIN, CCDC196, ENKUR, PDHA1, MMAB, TUBB4B, SCCPDH, PPEF1, CABYR, BAG6, DNAH17, ALMS1, PSMA8, PDHB, RAB2B, PPM1B, EFHC1, ACADSB, SPATA19, SPR, BLVRB, IMMT, GK2, GARIN3, CNDP2, PSMB1, MDH1, HSPD1, ETFB, ACTN4, DNAI4, C1orf56, S100A14, MCCC1, CIMIP2A, CLMN, SPEM3, DRC3, PACRG, CCDC40, HSPA9, ISYNA1, SAXO1, CFAP58, CISD1, PRUNE1, SUGT1, ACTN1, DNAJB5, PTPA, RNASE9, CFAP57, HADHB, DLAT, AK7, TEKT3, PCMT1, CA2, PEBP4, ATP5F1C, DNAH7, SQOR, ODF2, PSMB4, TIPRL

Column: 42003_2022_3485_MOESM8_ESM.docx-0-HUGO_names
Caption: in abundance levels between IVC and non-capacitated spermatozoa by two-sample, two-tailed t-test (α = 0.0**5**)  Supplementary Data 5
Genes (92): CIMIP4, ALDOA, RGS22, LRRC37A3, SPR, CLMN, ETFA, SCCPDH, PACRG, HSPA9, RNASE9, MCCC1, ALMS1, CNDP2, PSMB4, BAG6, SPATA19, PPM1B, ARMC12, TIPRL, ENKUR, PDHA1, IGBP1, PTPA, TEKT3, CABYR, CA2, ACTN1, CIMIP2A, NUP54, ETFB, ODF2, ACADSB, PSMA8, IQCN, DLAT, CFAP57, GARIN3, SPEM3, PRUNE1, PLCZ1, MDH1, ACTN4, TUBB4B, CCDC42, DNAH7, CFAP58, IMMT, HIP1, VAPA, PCMT1, PDHB, CCDC196, GK2, HADHB, BLVRB, EFHC1, DHRS11, FCGBP, HSPD1, ISYNA1, PSMA3, PPEF1, RAB2B, NME2, SQOR, ABHD10, SAXO1, PSMB1, PDZD9, SUGT1, CISD1, AK7, LRRC37B, MMAB, HYDIN, ACADVL, DNAH12, GPHN, S100A14, CCDC39, VAPB, DEFB112, CCDC136, CCDC40, SPATA31F3, DNAH17, STKLD1, LDHAL6B, PEBP4, CCIN, TSTD1
